Paper: PMC9298126
Source: Rummagene, which extracts columns of genes from supplementary tables. Genes are given as human symbols even where the study used another organism, and not in the table's order.

Column: CYTO-101-117-s003.docx-1-mAb; CYTO-101-117.nxml--Specificity
Caption: Testing of the panel was performed on a Navios (10‐color/3‐laser instrument; Beckman Coulter; see **Table S1**)  Appendix S1: Supporting Information  Click here for additional data file
Genes (16): FUT4 CD5 KIT CD19 NCAM1 SDC1 CD4 CD2 MME PTPRC CD34 CD7 CD36 CD33 CD14 CD8A

Column: CYTO-101-117-s003.docx-4-mAb
Caption: Testing of the panel was performed on a Navios (10‐color/3‐laser instrument; Beckman Coulter; see **Table S1**)  Appendix S1: Supporting Information  Click here for additional data file
Genes (8): CD14 FUT4 CD8A CD7 CD4 CD5 MME CD2

Column: CYTO-101-117-s003.docx-4-mAb_1
Caption: Testing of the panel was performed on a Navios (10‐color/3‐laser instrument; Beckman Coulter; see **Table S1**)  Appendix S1: Supporting Information  Click here for additional data file
Genes (9): PTPRC CD34 CD19 SDC1 KIT CD36 FCGR1A NCAM1 CD33

Column: CYTO-101-117-s003.docx-5-FITC
Caption: Testing of the panel was performed on a Navios (10‐color/3‐laser instrument; Beckman Coulter; see **Table S1**)  Appendix S1: Supporting Information  Click here for additional data file
Genes (6): CD5 FCGR1A CD14 CD7 CD4 SDC1

Column: CYTO-101-117-s003.docx-5-PE-_Cy5_5
Caption: Testing of the panel was performed on a Navios (10‐color/3‐laser instrument; Beckman Coulter; see **Table S1**)  Appendix S1: Supporting Information  Click here for additional data file
Genes (5): KIT SDC1 CD5 CD4 CD33

Column: CYTO-101-117-s003.docx-5-PE-_Cy7
Caption: Testing of the panel was performed on a Navios (10‐color/3‐laser instrument; Beckman Coulter; see **Table S1**)  Appendix S1: Supporting Information  Click here for additional data file
Genes (8): CD34 CD4 CD8A NCAM1 KIT FCGR1A CD19 CD7
